Gene lists read by software from the paper's tables and supplementary files (Rummagene). Names were converted to human gene symbols, whatever the organism studied; row order is not kept.

Genes (6): RRM2 E2F7 BIRC5 MUC1 ALB TOP2A
Column: 41598_2025_Article_91875.nxml-Table_3-cGBs

Genes (40): ATP8B1 DUSP4 GZMK BIRC5 DOK3 ANXA3 PARD6B KITLG CDH3 KRT7 AURKA C1orf162 FABP7 L1CAM GPHN EHF FUT3 DTL AXL GDA GPD1 ALB MUC1 BUB1B BCKDHB E2F7 FABP1 CPEB3 ETNK2 HAUS6 GPD1L BBS12 ADGRF1 C18orf54 FABP6 HAPLN1 LGMN AGR2 ADAM12 KNG1
Column: 41598_2025_91875_MOESM1_ESM.docx-8-Table_S8_aLog2FC_values_of_cDEGS_in_T2D_PC_and_KC

Genes (39): VEGFA SCNN1A TBX3 UHRF1 TOP2A TYMS PXDN RAC2 TNFSF15 RACGAP1 IQGAP3 TSPAN8 SUSD3 PCDH7 SUSD4 PYCARD RAB42 PTPRC ZNF503 PKLR PNP PTTG1 RASSF2 PDZK1IP1 HCK SLC1A1 TACSTD2 ZSCAN18 TMEM45B VCAN SVIP PLAT SLC44A4 PRR15 ZNF844 TCEAL2 PLCG2 S100A2 SUSD2
Column: 41598_2025_91875_MOESM1_ESM.docx-8-Table_S8_aLog2FC_values_of_cDEGS_in_T2D_PC_and_KC_4

Genes (5): TOP2A E2F7 RRM2 MUC1 BIRC5
Column: 41598_2025_91875_MOESM1_ESM.docx-9-Table_S9_List_of_common_genomic_biomarkers_cGBs_from_PPI_network_based_on_different_topological_measures_1

Genes (26): HHEX FBP1 IL6 KCNJ1 TP53 ADAM10 COL1A2 PTPN1 COL6A3 COL3A1 ITGA2 ALDOB ATF3 LUM HMGCS2 FN1 ENO2 PCK1 PLG COL5A2 EGF ALB C3AR1 ALDH6A1 SLC12A1 POSTN
Column: 41598_2025_91875_MOESM1_ESM.docx-13-Table_S13_Docking_binding_affinity_scores_kcal_mol_between_the_idnependent_receptors_published_by_others_and_top_ordered_6_proposed_drugs_1

Paper: PMC11873208
